Paper: PMC9878688
Gene lists read by software from the paper's tables and supplementary files (Rummagene). Names were converted to human gene symbols, whatever the organism studied; row order is not kept.

Column: Table_2.xlsx-string_interactions_short_tsv_d-name; Table_2.xlsx-string_interactions_short_tsv_d-shared_name
Caption: Click here for additional data file
Genes (41): ACACB, AGT, AKT2, C5, CD36, CPT1A, CPT1B, CXCL12, FAS, FOXO1, GSK3B, GYS1, IKBKB, IL6, INS, INSR, IRS1, IRS2, MAPK8, MIF, MTOR, NOS3, NR1H3, PIK3CA, PPARGC1A, PPARGC1B, PRKCE, PRKCZ, PTPA, RPS6KA3, RPS6KB1, SERPINE1, SLC2A2, SLC2A4, SOCS3, SREBF1, STAT3, TBC1D4, TNF, TNFRSF1A, TRIB3
